Paper: PMC12796887
Gene lists read by software from the paper's tables and supplementary files (Rummagene). Names were converted to human gene symbols, whatever the organism studied; row order is not kept.

Column: scdxxbyxb-56-6-1627.nxml-表_2-Relevant_gene; scdxxbyxb-56-6-1627.nxml-表_4-Variable
Genes (5): BCAN, BCAT1, IKZF1, SEPTIN9, VAV3
